Paper: PMC6735250
Gene lists read by software from the paper's tables and supplementary files (Rummagene). Names were converted to human gene symbols, whatever the organism studied; row order is not kept.

Column: Table_1.DOCX-1-genes
Caption: 21 TRBV forward primers and TRBC reverse primer. All the primers are listed in **Table S1**  Click here for additional data file
Genes (6): CCR5, CCR9, CXCR6, RORC, TBX21, ZBTB16
